Source: Rummagene, which extracts columns of genes from supplementary tables. Genes are given as human symbols even where the study used another organism, and not in the table's order.

Genes (18): AGTR1 AHNAK ANGPT1 ANXA6 CALR CMTM8 EDNRA FCN2 IGF1 IL17RE ISG15 KCNH2 PLXNB1 PSMD11 RAC3 RBP7 TAP2 TRIM27
Column: 12935_2020_Article_1343.nxml--Id
Caption: Fig. 8 and Table 3. Female, high grade, stage III and IV, N1-3 and T3-**4**  Relationship between this prognostic index and clinical characteristicsFCN2ISG15ANXA6PSMD11IGF1CALRTAP2KCNH2EDNRAAGTR1CMTM8RAC3ANGPT1PLXNB1TRIM27RBP7AHNAKIL17REriskScore

Paper: PMC7353795
